Paper: PMC11044683
Gene lists read by software from the paper's tables and supplementary files (Rummagene). Names were converted to human gene symbols, whatever the organism studied; row order is not kept.

Column: Table4.XLS-uniCox24-id
Genes (235): CD6, CXCR4, DOCK10, FAM107B, ID2, PDCD1, CD96, OR2I1, SPATA13, VSIG4, SIRPG, RASSF5, SEPTIN1, RGS1, DOCK8, NKG7, IL16, GALM, CTSW, PLD4, MMP19, RASSF2, IKZF3, PPP1R16B, SLA, ARHGAP25, NCF1, S1PR4, FCGR2A, PIK3R5, SLAMF7, TNFRSF17, SQLE, LGALS9, SLAMF6, CXCR3, HLA-DOB, GAST, FAM78A, WIPF1, ITGB7, CLEC10A, CCL22, STAT5A, SPOCK2, ZBP1, ARHGAP9, FAM13B, FLI1, MYO1F, ROBO1, GZMB, CD79A, PIK3CG, CGNL1, TPSAB1, SATB1, ARRDC3, PAQR8, ARL4D, SNX20, CD27, CTLA4, SASH3, CCL19, JAK3, SIT1, ATP2A3, EVL, GIMAP4, DOCK2, INPP5D, PTPRC, LPIN2, PLPP3, ADAM28, CNOT6L, FOXP3, KLF2, GIMAP2, BLNK, APBB1IP, MAP4K1, SMAP2, SELL, CXCR6, RHOH, ACAP1, UCP2, RFX5, RUNX3, PPM1M, RASGEF1B, GMIP, TIGIT, GMFG, VPREB3, KIT, IRF4, TMEM150C, NCKAP1L, GPR171, ARHGDIB, CELF2, BTK, XAF1, IFFO1, CORO1A, TBC1D10C, EVI2B, MYO1G, MDFIC, CCR4, ARHGAP30, LAX1, RGL1, IRF8, PARVG, ARHGAP45, CXCL13, IGF2BP2, TAGAP, IL10RA, TP53INP1, GZMH, NEK6, TASL, CST7, ETV6, TNFRSF1B, CD3E, BCL2L11, JAML, FUCA1, FMNL3, NFAM1, KCNAB2, CD37, GYPC, LSP1, CD1C, IKZF1, DOK3, GCH1, CD7, EVI2A, KLRB1, SELPLG, IRAK3, PREX1, JCHAIN, ZNF683, ARHGEF6, PLS3, BATF, RFTN1, AKNA, P2RY10, ARHGEF3, ITGAL, MCOLN2, CYP7B1, CCR7, CD247, PPM1K, RCSD1, IL2RB, NTN1, CD3G, RASAL3, SLA2, APOBR, PTPN6, CCR5, WAS, TRAF1, DPYSL2, CCR8, BMF, CYTIP, S100A10, SH2D1A, OLR1, IL21R, BIN2, CDC42SE2, ITM2A, LTB, TNFAIP8, CD8A, GIMAP7, LIMD2, HCLS1, KLHL6, ICOS, LGALS2, GIMAP6, ERG28, PTPN7, FAM171A1, PLCB2, SH2D3C, FNBP1, SLC49A3, FCMR, TMEM140, PLCG2, SPN, ZAP70, TNFRSF14, CPVL, GZMM, CD3D, LCK, NCF4, CIITA, CD5, FRZB, CD53, TRANK1, CD52, GPSM3, RNF166, CD2, TGM2, CADPS2, CFLAR, TNFRSF4, PSTPIP1, CD48, TPP1, RNF19A, SP140, FGD3, LPXN
